Source: Rummagene, which extracts columns of genes from supplementary tables. Genes are given as human symbols even where the study used another organism, and not in the table's order.

Genes (7): SIRT1, SIRT2, SIRT3, SIRT4, SIRT5, SIRT6, SIRT7
Column: pharmaceuticals-18-00041.nxml-Table_1-Isoform

Paper: PMC11768332
